Paper: PMC1948006
Gene lists read by software from the paper's tables and supplementary files (Rummagene). Names were converted to human gene symbols, whatever the organism studied; row order is not kept.

Column: 1471-2407-7-136.nxml--Gene_Symbol
Caption: previously [19]. Integrity of prepared RNA was evaluated by determination of ethidiumbromide-stained 18S and **2**  Primers and Probes for real-time PCRSOCS1SOSC2SOCS3CISTBPIGF-I
Genes (5): SOCS1, CISH, SOCS3, TBP, IGF1
